Source: Rummagene, which extracts columns of genes from supplementary tables. Genes are given as human symbols even where the study used another organism, and not in the table's order.

Genes (19): DDX18 DDX47 DDX21 SRSF1 DHX9 UPF1 FANCM DDX17 PIF1 RTEL1 BLM ZRANB3 DDX19B DDX41 SMARCAL1 AQR DDX23 DDX5 SF1
Column: main.nxml--Helicase_family
Caption: R-loop accumulation, including SETX, AQR, WRN, BLM, FANCM, SMARCAL, PIF1, DDX5, ATRX, and CasDinG (**Table 1**)  Helicases involved in R-loop metabolismForm R-loopHumanSF1AQRUPF1PIF1SF2BLMRTEL1FANCMPolymerase θ (POLQ)CasDinG (Bacteria)SNF2SMARCAL1ZRANB3DEAD-boxDDX5DDX17DDX18DDX19DDX21DDX23DDX41DDX47DEXD-boxDEXH-boxDHX9Cas3 (Bacteria and archaea)

Genes (417): SRSF4 U2SURP NOL6 PHIP PSME1 PRDX6 SRSF1 HP1BP3 RCL1 ZNF280C RBM15 ZC3H15 HNRNPA3 MCM5 CCDC137 CBX3 DDX56 MACROH2A1 GNL3 USP36 APOBEC3C NONO KMT2A SRP14 RAI1 WDR12 DNAJA3 PES1 PRPF40A CCT8 CCDC86 ABCF1 SF3B6 EPPK1 WDR75 FIP1L1 SENP3 CENPC TRA2B SLTM RRP7A STAU2 IMP4 GNL3L SND1 NOP56 HNRNPAB SNRPD1 SRSF9 ALYREF CCT3 FRG1 CLIC4 RBM22 MPHOSPH10 NKRF USP10 U2AF2 RUVBL2 ILF2 PARP1 XRN2 SNRPA1 FUS PFN1 ILF3 NOL11 SRSF7 PPP2R1A H3C15 CDYL WDR74 RRS1 TBL3 RSL24D1 DDX39A ZC3HAV1 NOP53 ZMYND11 ZC3H11A DDX1 LUC7L3 PPAN HNRNPL EIF4A3 RBM28 EIF3I MKI67 H1-0 H1-5 SRSF5 SRRM2 HNRNPUL1 NUCLEOLIN PINX1 MAK16 SNIP1 SP110 TNFAIP2 H1-10 CTCF KCNK1 KIF23 CCT4 NGDN NCBP1 EIF2AK2 FKBP4 NOC3L PRPF4 RBM34 GPATCH4 DHX15 STAU1 DDB1 CDC40 VDAC2 DDX50 RBM14 SCAF1 RBMXL1 ZNF616 SMARCA5 UTP14A HNRNPD LLPH HNRNPC IGF2BP3 RBMX2 DNTTIP2 CDYL2 ZNF326 DHX9 DDX23 PRDX1 SNRPD3 SRP72 TTF1 PWP2 EFTUD2 WDR55 CBX5 UTP11 PUM3 MOV10 DDX17 CORO1A RRP15 MYO1C EIF5B SPOUT1 PLEC PLRG1 RAB7A EBNA1BP2 KRI1 GAR1 TAF15 UTP6 NVL PRKDC MND1 PPIA DDX54 TARDBP TARBP2 NOP16 EMG1 UHRF1 SF3B2 PSMC3 FXR1 ALDOA ZNF207 ISG20L2 REXO4 DDX6 PPIG GNL2 VARS1 CMAS MCM3 ZNF593 DDX5 ARGLU1 DDX27 AURKB SNRNP200 NHP2 KRR1 AATF AKAP17A STRBP THRAP3 ELAVL1 SRSF10 GRWD1 ERH EEF2 DDX47 SRSF6 HNRNPK WDR36 SSRP1 SRPK2 NOL12 ZFR NOLC1 CDCA8 ZNF512 RRP1B STRAP MATR3 CHTOP EIF2S1 MYBBP1A C1orf35 ASNS WDR46 MTREX CEBPZ DDX39B NCOA5 HNRNPR SNRPF CLTC HSP90AB1 RNPS1 RSL1D1 SRP9 HEATR1 HNRNPH3 LBR NUCKS1 WDR43 ZNF800 NACA POP1 NIFK PRPF3 UPF1 SNRPD2 TSR1 H4C1 RCC2 RIOX1 GNAI3 NOP10 SRPK1 SNRNP70 PTPRC MED19 ADARB1 GTPBP4 VIM PWP1 PCBP1 FBXO31 ADARB2 CRNKL1 UTP4 FTSJ3 MEPCE BAZ1B PAFAH1B3 EPHB6 SUPT16H HNRNPA0 BRIX1 TSLIG3A PRPF8 BAZ2A HSPA4 PPP1CB PDCD11 PGK1 TOP2A AP2M1 HNRNPF CDC5L YWHAE NOL7 BRD9 NOC4L HNRNPDL FBL IMP3 DDX41 RRP9 RBMX NSA2 MRTO4 RALY SNRPC HSPA1A RSBN1 KPNB1 NAT10 DHX36 UTP18 XAB2 SUV39H1 NUMA1 RARS1 FCF1 MFAP1 PAK1IP1 DPYSL5 SRRM1 HNRNPM CWC25 RBM8A SART3 DDX46 SNRPG SART1 HNRNPH1 NSD2 EIF6 PCNA DDX18 HNRNPA2B1 TOP1 RPF1 DDX21 LARP1 NLE1 RPF2 HSPA8 RTRAF SERBP1 DDX31 RBM39 NPM3 YBX3 SURF6 PTBP1 SLC25A5 EEF1G DEK SRSF11 PRPF19 NXF1 TRA2A CCDC59 UTP23 DNMT1 U2AF1 ZNF668 NOP2 YWHAG NOP58 DHX30 YTHDC1 PABPC1 RBM12B EIF3D RBM25 ADAR IGF2BP1 SNU13 SAFB2 PARP2 RRP8 RACK1 COIL CENPV MAP4 EIF3F ENO1 DCAF13 CCT2 SNRPE LYAR ACIN1 MYH9 SFPQ INCENP DDX24 RBBP6 CCT6A KNOP1 UTP15 YBX1 ZCCHC17 CHLSN MBD2 PHGDH BUB3 PRP4K WDR3 AHCTF1 PSIP1 TCP1 NOL10 G3BP2 SNW1 CFL1 RRP12 TCOF1 HNRNPH2 PABPC4 CBX8 TENT4B DKC1 NPM1 BRD7 PGAM5 PA2G4 RRP1 LARS1 BMS1 HNRNPU SON SAFB SYNCRIP DDX52
Column: mmc1.xlsx-6_datasets-Table_S1_R-loop_binding_proteins
Caption: Supporting Table S1

Genes (356): SF3A1 NSUN5 ACP1 CS RAB7A GNL3 MYO1G MYO1E MOV10 AHCY RPL24 U2AF1 ZC3H15 RPRD2 ATP2A2 RBM4 PRMT1 PABPC1 RAVER1 SUPT16H CHERP ABCF1 RPS25 SMC1A DDX18 KPNA2 FARSA DDX5 STRAP RPS15 UPF3B DHX37 ZFR FASN SNRNP200 MYBBP1A ALYREF NUP214 ESYT1 HSPA14 HSPH1 ANKRD17 PIP4K2A EXOSC6 OAS3 PFKL LYAR USP10 ASCC3 RPL13 PRPF31 RPL10A CSNK2A1 RNASEH2C HADHB RPS2 POP1 PRMT5 MYO9B DIS3L EIF4G1 XRN2 PRRC2A SART3 NUCLEOLIN NUFIP2 ARHGEF2 ATP5F1C SRP68 RANBP2 PRKRA PPP1CC PLD1 ALDH18A1 MRPS7 COPA DHX29 FUS MBNL1 RPS12 CLTC NUP210 EXOSC3 SCYL2 CCT7 SUPT5H FXR1 TCP1 YTHDF2 NUP133 SNW1 RPS9 EEF2 MYO5A SRP14 PSMD3 WARS1 WDR36 RPS14 DHX30 PLEC PA2G4 SNRPD1 RPL23A CLINT1 TAF15 RNF213 ZNF598 CHD4 HNRNPA0 RNASEH2B HNRNPF KHDRBS1 ATXN2L SNRPD2 DDX6 MKI67 TRIP4 EIF4A1 TRMT2A RBM14 HUWE1 EIF2A PHGDH MATR3 LBR CCNT1 PRDX5 HNRNPM HSP90AA1 EXOSC4 MYH9 TBL3 RPL7 SKIC3 MTHFD1L HNRNPH1 AP2A1 ANKHD1 PTBP1 SF1 ACAT1 U2AF2 RPS3 HNRNPUL1 EXOSC2 SAMD9 DDX3X POLD1 NOP58 RNASEH1 RPS10 FBL G3BP1 MCM6 RBBP6 NUP153 RBM5 DNAJA3 PSPC1 CAD FUBP1 NUP155 BCLAF1 PRPF4 RASAL3 LRPPRC FAM120A CAPRIN1 RBM27 NKRF RPL17 SND1 CSNK1A1 CRYZ RPL12 CCAR2 PEG10 ZC3HAV1 LARS1 EWSR1 CSDE1 YTHDF3 UTP14A TSR1 DDX17 POLR1A RIGI FLII HEATR1 SLC25A6 STAU1 PNPT1 ATP5MG HSD17B12 EIF4G2 POM121C NAT10 ZC3H11A CARM1 EMG1 RPS6 NOP2 EXOSC9 NAP1L4 NUP160 EIF3L CCT8 DHX15 ATAD3A NONO MX1 DDX49 SON RBM15 TSLIG3A EIF3C CCT2 GART AGO2 SKIC2 MCM3 DHX38 DAP3 PRPF8 RPL26 DECR1 RPS5 LRRFIP1 UBA1 PLRG1 CCT5 PWP2 PWP1 MTDH DHX9 SLC25A12 MS4A1 ABCE1 PUM1 WDR6 CTPS1 TSLIG3B G3BP2 DDX23 PNO1 CDC73 COPB2 SMARCA4 POLR2B GCN1 NUP205 RPS17 LARP1 MYO6 IGF2BP1 CSNK2A2 PLCG2 XRN1 IGF2BP3 PYM1 PRPF3 AIMP2 AQR EFTUD2 PABPC4 HDLBP SFXN1 RACK1 YTHDC2 POLR1F DIMT1 TFG PRKDC MCM5 NOL6 NUP98 NOC4L AGPS CCT4 KIF5B SRSF1 LSP1 RPS4X RPS7 CCT3 CPSF7 ACLY RPS11 NPM3 POLR2A RPL4 NPM1 RTCB SNRNP70 UBAP2L MYL12A GFPT1 SMC6 HYOU1 PTBP3 LARP4B DHX36 PIP5K1A RBM10 COPB1 RPS24 EIF2AK2 RPS3A PDCD11 TRAF1 MTREX GOLGA2 WDR3 DKC1 DAZAP1 IPO9 TCOF1 PYCR1 NIFK RTRAF RPL5 EXOSC10 DIS3 TRIM25 EIF3D SLIRP SMAP2 RPL3 CDC5L RPL7A GAPDH EIF3B POLDIP3 YBX1 RPL9 EIF3A MTHFD1 PFKP HSD17B4 ILF3 METAP2 SFPQ RPS19 AP2B1 TNRC6B DDX1 UPF1 FRG1 TNIK SRPK1 RPL13A ILF2 PSMD2 HSP90AB1 DNAJA2
Column: mmc1.xlsx-6_datasets-Unnamed_1
Caption: Supporting Table S1

Genes (359): RPL35 GTPBP4 TUBA1B RPS23 SLX9 TRA2A NOP16 ACTB SSR1 H1-5 H2AZ1 KHSRP RPL6 NOP9 LIN28A NUP160 GNAI2 FBL ESRRB H2BC26 ALB IGF2BP1 PRPF19 RPL37 RPS8 HNRNPD MOV10 HNRNPM ACTA1 ELAVL1 HNRNPA1 RPS9 RPS26 TOP2A RPS18 H1-2 H2AC25 RPL22 RBM19 RCL1 POLDIP3 NUP93 RPLP1 NIP7 YWHAQ HSP90AA1 NHP2 NOP2 RALY SRSF4 DPPA4 RRP7A CHD4 CTCF NUP133 RPL21 H2BC1 AATF UTP15 UTP4 NONO RPS7 RPS16 RPL18 PCBP2 GAPDH RPL10A TARDBP NOC4L KRR1 UBB CCDC137 RPF2 H2BC21 RPL35A DDX27 C1QBP ILF2 H3C2 ILF3 VIM RRP36 ACTG1 RRP9 EIF6 DDX3X SLC25A5 HNRNPA2B1 HNRNPF RPL8 GNL3 HSPA8 RAE1 WDR74 DDX21 FCF1 PNO1 PHB1 NOL7 HNRNPH1 RPL29 RPL17 SRSF10 MATR3 RPS27A HNRNPL RPS11 MAK16 DDX18 RPS15 NOL11 SNRPD3 H1-1 EBNA1BP2 RPL7 RPS17 RPL13A RRP12 RPL26 WDR3 RPS12 MPHOSPH10 ABT1 RACK1 PNN RBM39 RPL3 H2BC4 SNRNP70 RBM8A RPS3A HNRNPH2 SRSF3 SRSF2 PCBP1 WDR46 VDAC2 H1-3 RPL15 RPL31 NOL10 UTP18 LLPH RSL1D1 PUM3 DDX56 TOMM22 SNRPA1 TRIP12 RPL14 RPS2 SRSF6 XRN2 RPS3 NIFK H3C1 MACROH2A1 PWP2 NOP53 RPL37A ACTG2 TRIM28 HNRNPU RPS20 RPS6 MRTO4 PPP1CC RRP8 DKC1 RPS19BP1 RRP15 RPS14 PPP1CA H2BC12 SRSF5 SNU13 ISG20L2 RPL36A RPL5 SMARCA5 PHB2 RPL7A NGDN NOC3L NOP14 RPL13 RPL27 RBM28 CSNK2A1 RPLP2 METAP1 SAP18 UTP23 RPS15A UTP14A KHDRBS1 NUP155 SLC25A3 H2BC7 CCDC59 RPS10 GNL2 SNRNP40 DCAF13 HNRNPK IMP4 UTP3 RPN1 STRBP RPL11 CBX1 H2BC9 ALYREF VDAC1 RPL34 PES1 RRS1 HNRNPUL2 GAR1 PRPF8 U2AF2 PABPC1 RPL23A H3-5 DDX24 SSB RBMXL1 RPS19 RPL28 H1-6 SRSF1 CEBPZ NOP56 NUP107 KPNA2 H2BC14 SF3B1 H2AC11 SRSF7 PDCD11 DNMT3B SLC25A13 FYTTD1 CDC5L RPF1 DNTTIP2 PWP1 HNRNPAB EFTUD2 HNRNPDL SNRPA SURF6 LMNB2 CBX3 HNRNPC FUS RPL27A NUP98 CMSS1 H2AX DDX10 DHX9 KRI1 ERH NOP58 CDCA8 DDX17 UTP20 LMNB1 RPSA SEC61B H4C1 MYEF2 DDX3Y RPL32 DHX15 FTSJ3 BAZ2A BOP1 RBMX YWHAZ PPP1CB SFPQ YWHAB RPL10 NOL12 TRA2B GLYR1 NVL TBL3 CANX RPL36 KPNB1 WDR75 ATP5F1C RRP1B HSP90AB1 RPLP0 HNRNPA3 RPS4X ACTC1 DIMT1 UTF1 RPL7L1 YWHAE RPS24 NOL9 RRP1 RPL18A DDX54 H1-4 DPPA2 RPL9 CENPV ATP5PO PPAN MYBBP1A ACTA2 CHTOP RPS5 RPS25 BRIX1 LBR HNRNPA0 SLC2A1 NSA2 NUCLEOLIN H2AZ2 PTBP1 MCM5 RPL4 PPIA RPL24 RPS13 UTP11 UTP6 PSMD1 DDX52 SYNCRIP SLC25A4 IMP3 NOL6 RPL30 RPL12 DDX5 H2BC3 RPL23 WDR43 NPM3 SNRPE U2AF1 BCLAF1 NOC2L NPM1 RBM14 SNRPD2 YWHAG NAT10 RSL24D1
Column: mmc1.xlsx-6_datasets-Unnamed_2
Caption: Supporting Table S1

Genes (581): PRPF4 TPR RPRD1A JUN CUL4B RNF2 SRRM2 BMS1 TASOR RBM14 HMGB3 SNW1 CFDP1 AATF MCMBP ASH2L DDX21 ZNF768 PRIM2 DKC1 TRUB1 SMC3 NUP50 SUPT6H TFIP11 DDX5 HNRNPUL1 HEATR1 ESS2 USP28 UBA3 HNRNPA3 TRA2B NFYA SRSF5 HNRNPR RBM27 ZC3H13 MAT2A ANP32B PRPF6 URB1 PABPN1 CWC27 NOL9 NOL8 PRC1 ALKBH5 BPTF BTAF1 UTP3 RNASEH2A HMBS GPATCH4 TRIM33 ZNF326 NVL SAFB RRP12 TERF2IP NCAPH2 DCUN1D5 AQR RBBP7 TRA2A SNRPB2 RNF20 PML RFC4 CBX1 RIF1 PPP1CA SMARCA4 SSB SRSF3 DNTTIP2 TRMT1 QKI MKI67 SNRPA NIPBL INTS1 U2AF2 APEX1 DDX39A GATAD2A HNRNPDL QSER1 CASP14 RPRD1B SP1 SARNP SCAF11 GATAD2B HOXB9 NNT CHERP SF3B2 RPL5 PQBP1 SLU7 DUT HEXIM1 PRPF8 RBM8A TSLIG3B RADX SF3B3 HNRNPC SCAF4 DHX15 ZNF503 FOXC1 CREBBP CCDC86 FOXK1 ZNF638 NUB1 SF3B1 NUDT21 KNOP1 RBM39 EBNA1BP2 SF1 POLR1A PPIH CPSF6 USP7 MCM6 EXOSC10 GTF3C5 CMTR1 NOP56 MCM3 CUX1 SFPQ SAE1 GPKOW RBBP6 RPL11 RBM22 ARID1A RPL13 ZRANB2 MFAP1 NOSIP PPIL4 PPP4C BRD4 ZMYM4 WBP4 FAM50A HCFC1 POP1 TOX4 MCM4 KIF4A SMARCE1 BCLAF1 XRN2 CTBP2 DHX8 CDK12 KRR1 DDX42 SF3A3 SRSF10 TRMT6 NOP2 CTNNBL1 WDR43 AKAP8 DAZAP1 XRCC6 PDCD11 RBMX ILF2 SNRNP70 WBP11 PINX1 PAPSS1 IK SNRNP200 POLR3F PRMT1 UTP14A ELAVL1 ZNF24 NT5DC1 RACGAP1 DCPS UHRF1 DCAF7 RBM33 MED1 UBA1 SLC4A1AP TRRAP DHX38 RBM4B BYSL SNRPE MSH2 RAD54L2 USP48 MDC1 BCCIP SART3 KHDC4 PAXBP1 POLE NUCLEOLIN SMC1A HNRNPH3 PCF11 SMARCA5 RTF1 APIP RCC2 SIRT1 TLK2 POGZ LARP7 LMNB2 ADNP FEN1 RBM17 CCNK HLTF KRI1 RPL4 INTS13 U2SURP PSPC1 DDX50 TAF15 C9orf78 CCAR2 GTF2F2 UBLCP1 SRRT YLPM1 RAN PHAX DDX27 POLD1 HTATSF1 RAVER1 DDX54 USP39 PRPF39 RBM15 ACTL6A XRCC5 RBM25 H4C1 CTCF DNAJC9 PDS5A TRIM28 PHF6 GTF2I SMNDC1 NCOA5 FKBP10 FKBP5 ZNF207 HNRNPM HDAC2 NOL11 NSUN2 NRF1 SMARCC2 HNRNPU LUC7L2 NGDN HNRNPA0 CDKN2AIP GGH RNMT ZNF318 CTDSPL2 RCOR1 DEK STAG2 KIF23 KDM3B ORC3 CWC15 PPIE RPA1 SRSF2 DFFA IRF2BP1 HNRNPK GABPA PPHLN1 NELFE TEX10 SRSF7 ELAC2 CEBPZ RFC2 WDR36 SRSF1 FUS TARDBP PTBP1 UBTF RRP1B RBM5 NONO PRCC TP53BP1 TCEAL4 PPM1G FIP1L1 PDCD4 ARID1B ACIN1 NPM1 SUMO2 MCM2 SKIC8 PRPF31 SART1 WTAP CDC73 PTGS2 ANP32A THRAP3 TOP2B LUC7L RBBP4 BOD1L1 RPA2 SMCHD1 ZCCHC8 ILF3 CPSF7 SRSF9 ELOA ERH DHX37 TCERG1 EFTUD2 ARID3B CHTOP BAZ1A SUPT5H SETD1A RBM12 HMGB2 MATR3 WAC THOC1 SMARCC1 SUGP2 GTF2F1 SPEN RECQL DDX17 KHDRBS1 NTHL1 DDB1 TMPO ESF1 LIG3 ZNF148 PRPF19 COIL DIS3 PHF10 BUB3 LAS1L PUF60 TRMT1L FUBP1 DDX51 DPF2 HELLS DNAJC8 GTF3C1 GTF3C2 CPSF1 HDGF TKT RCC1 THOC2 GRWD1 FTO ISY1 NANS CTBP1 UBA2 CD2BP2 NCBP1 NASP PRPF40A ANP32E SFSWAP WRNIP1 INCENP HAT1 C1orf52 SF3A1 TCEA1 GNL3 CWC22 TOP2A DDX39B PRKDC NOC3L MSH6 MTA2 CSE1L TSPAN10 ZC3H14 LMNA WDHD1 SUGP1 HNRNPF CHD8 RRP1 NOP58 POLDIP3 BAZ2A RNF40 MRE11 RPRD2 HNRNPH1 VRK1 SDAD1 POLR3A KHSRP PPP1R10 TCOF1 GTF2E1 GTPBP4 QRICH1 AKAP8L NXF1 EYA3 TPX2 RTF2 API5 GCFC2 ZNF346 BAZ1B SAP30BP AHCTF1 CHD4 CBX5 DBR1 HNRNPD NUMA1 GMPS ZC3H11A MPHOSPH10 MTREX HNRNPA2B1 DHX16 SRSF6 MTA1 RAD50 IRF2BP2 WAPL MED13 CSTF3 CHAF1B CCAR1 PHF8 NCAPD3 FANCI PTBP2 BRD2 PARP1 MCM7 RNF113A PSIP1 SF3B4 CBX3 UGDH RFC1 PPWD1 HNRNPL BCOR SRSF4 C1orf35 ZC3H4 BCAS2 FNBP4 EIF4A3 NELFA PLRG1 CHD1 PUS7 ZFR SUPT16H NUP153 CWF19L2 PES1 CPSF3 HP1BP3 CDK9 PELP1 DDX41 LUC7L3 RBM10 CREB1 SON PSME3 TSR1 ADAR RALY NOP14 POLR2B DDX18 MYBBP1A CSTF2 SIN3A FANCD2 MDN1 MBNL1 SRSF11 THOC5 TOP1 PUS1 SAMHD1 PPP1R8 LMNB1 ILKAP EWSR1 SCML2 RBM6 CUL3 DNMT1 NCBP3 DHX9 CDC5L ORC2 NCOR1 NKRF STRBP MIER1 PBRM1 TRIM24 PBX1 HNRNPH2 SLTM S100A8 RBM26 HOXA5 HIRIP3 RFX1 CSTF1 PARN THUMPD1 SSRP1 DIDO1 POLR2A POLA1 SMARCA1 MECP2 DDX24 KHDRBS3 XPO5 KDM1A ALYREF CELF1 THOC6 EXOSC7 UTP20 HNRNPAB VIRMA NFYC UBR5 NAT10 TCF20 MCM5 SYMPK
Column: mmc1.xlsx-6_datasets-Unnamed_3
Caption: Supporting Table S1

Genes (423): SLC25A6 CBX3 TRIP12 CDC73 DEPDC1 ALYREF ZNF362 TCF12 GNL2 YAP1 PARP1 ZNF746 NOL10 ZFP37 TIGD2 CENPC GTPBP4 ICE2 RFC4 MKI67 ZNF644 YY2 KDM2B PRDM5 ORC1 ZBED4 BRCA1 UBTF HMGB3 NFIL3 ASH1L FSAF1 ARL15 NOP14 SBNO1 C1orf174 XPC UTP18 CENPB ZEB2 MROH8 ZSCAN25 GATA3 NSD2 RFC1 AURKB CDYL FOXD2 LCOR ZNF451 CC2D1A CHAMP1 SMARCAL1 WIZ PSIP1 STAU2 ZFP64 CBX4 GATA2 MUS81 ALX1 MELK PDLIM7 DDX41 TFCP2 MAP7 SCML2 TOP3A DDX31 PARG POP1 GATA6 CHD7 RNF168 CDCA5 PDCD11 ZNF148 BMS1 CDCA8 ERICH1 KIF18A PHF10 RPL24 ZNF250 LSM14B TBX1 LEF1 TRMT1L NR2C1 PHC2 AUNIP ARHGAP8 MEN1 SAV1 CDX2 TRMT10C ZBTB41 L3MBTL2 CECR2 NKX2-4 DDX52 DLX6 USP36 MRGBP CCNA2 JADE3 PAX2 RRP15 H1-10 CDC6 ANKRD11 PPP1CC RBM28 ZFHX4 NKAP ZNF24 DDX50 GTF2F2 NFIB DDX5 CHD6 RNF169 PIAS2 KMT2A DHX36 FOXJ3 KLF3 KIFC1 TGIF2 PINX1 ZNF3 UTP11 CGGBP1 RPS3A ZNF384 SHPRH REV3L RP9 GTF3C2 CENPP ZNF189 PHF23 MPG THYN1 KLF10 JUN VEZF1 NSD3 DEK ITGB3BP NKX2-2 PHF2 CENPF ZBTB8A MSANTD3 ANP32E HOXA3 ORC2 NKX2-5 MYSM1 FOXL2 NFIX TRIR DIMT1 TUBA4A ATRX SLF2 ZNF35 JPT1 CHLSN BUD31 FOXA1 ERCC6 ERCC3 PIAS4 ZBTB9 GTF3C1 TDP2 RFX5 FOXK2 POU3F1 UHRF1 STEEP1 TMPO DLX5 CFDP1 SCMH1 KIF22 HOXD13 DACH1 ESCO1 BRD2 RBM20 BARD1 HOXC4 RBM14 SRPK1 UIMC1 MNX1 EN2 NOP56 ZNF280D GATAD1 LENG1 PRC1 LIN9 ZNF652 TCEANC2 PDS5A MTF2 XRCC1 U2AF1 CENPO KPNA1 CCDC106 MIDEAS SCRIB ZNF518B DVL2 LRIF1 EBF3 ZNF691 EHMT2 PIAS1 SELENOH ORC5 C12orf43 ZNF121 PHF6 RMI1 MYBBP1A MSX2 RAD54B LDB1 NKX3-1 ZNF281 ILF3 ZBED5 RPL5 CHEK1 ADNP RFC2 EBNA1BP2 RPL7A HOXB8 BRD9 WDR25 KDM2A ZMYND11 GTF3C4 GTF2I NSD1 HMGA2 RBBP5 CDC40 ZNF48 ZSCAN29 ZNF292 TAF3 UBN2 SRBD1 KLF12 NOP2 FAM204A HMCES SEC63 DCAF13 SETX PIMREG MLH1 MVB12A HMGB1 LHX4 RBPJ RFXAP CWC25 MBD4 EME1 NR2C2 GATA4 IWS1 RXRA HMGXB4 FAM50A ELF2 ECT2 HPF1 HMGB2 ODF2 CHD1 GTF2E2 MSX1 ZFX KNOP1 ORC4 MDC1 RPP38 PPP1R26 TPX2 NOP58 ASTE1 MCM10 TFAP2A KAT7 NAT10 DDX55 GATAD2A DLX1 ATAD5 MAZ ZNF768 TDRP U2SURP CWC22 SP2 EGR1 BAZ1A TOP1 GPATCH4 HOMEZ CCDC102A SIX4 POLR1F TOP2B KPNA6 PHF8 CWF19L1 PAX3 EXO1 KDM4B FLYWCH1 DDX18 MBD1 TOP2A HOXC9 ZBTB10 TENT4B CREM ZNF629 OPRM1 PDX1 EYA4 HP1BP3 E2F3 HOXA5 RBBP7 REXO4 ARNT ATF7 ZNF512B ZBTB33 ZBTB7A NPM1 ZNF740 RITA1 NFATC2IP BLM POGZ CDCA7L TMA16 ZKSCAN4 PRRX1 LIG3 BAZ2B RBM39 AHCTF1 ALKBH2 KPNA3 HMGA1 ISG20L2 HEY1 KIAA1958 CREB5 SMNDC1 FRA10AC1 VRK1 JUND CMAS RACGAP1 HOXB9 ARL6IP4 JRKL USP48 CCDC137 FLI1 USP1 HOXB6 CNN3 ALX4 MYC KIF23 ARID3B ZNF217 YTHDF1 SUPT16H HOXD8 BBX SMARCA1 ELP1 BAZ1B SF1 OTX2 DDX21 TICRR CENPU SIX1 NFIC ORC3 ZNF280C SGO2 CHD2 MSH6 HOXA9 SMARCAD1 AURKA TFAP4 GLYR1 SRPK2 NVL KIF18B HOXA10 PRDM16 ISL2
Column: mmc1.xlsx-6_datasets-Unnamed_4
Caption: Supporting Table S1

Genes (46): MECP2 CHRAC1 COX8C PHOX2A KIR3DL3 ATP11A EGLN1 SLC24A1 EIF3A EIF3C PSMC5 FGF10 ARHGAP1 SLC41A2 SLC15A2 MCCC1 TNPO1 IL4I1 SPINK5 APOB ALOX5 GNAI1 RHOC HSDL1 MYOG DHX9 PIGZ BMAL2 DDX42 EEF1D STAMBP TUBB6 PAM RPUSD1 TOPBP1 SLC25A12 GFRA3 HDAC8 NR2E3 CTPS2 ACADL DDX47 CCS PSMD7 CHST8 SLC30A2
Column: mmc1.xlsx-6_datasets-Unnamed_5
Caption: Supporting Table S1

Paper: PMC10641170
